Paper: PMC9723145
Gene lists read by software from the paper's tables and supplementary files (Rummagene). Names were converted to human gene symbols, whatever the organism studied; row order is not kept.

Column: Table1.xlsx-Table_S1-Table_S1_A_list_of_glutamine_metabolism-related_genes
Caption: Click here for additional data file
Genes (78): ALDH4A1, AGMAT, GLS, GLYATL1, ASNSD1, RIMKLA, NOS3, FTCD, GOT2, CTPS2, AADAT, GFPT1, ARG1, NR1H4, SIRT4, ASL, PHGDH, SLC39A8, GLYATL1B, ARG2, ATP2B4, SLC7A11, SLC7A7, ART4, DDAH2, ASNS, ASRGL1, FPGS, OTC, GLS2, GLUD1, PPAT, LGSN, OAT, PFAS, DGLUCY, NAGS, ARHGAP11B, GOT1, AMDHD1, UROC1, FAH, PRODH2, GCLM, CLN3, GAD2, SLC38A1, RIMKLB, CPS1, GCLC, PYCR3, GMPS, GLUL, CTPS1, ASS1, GLUD2, ADHFE1, NIT2, NOS2, SLC25A12, DAO, ALDH18A1, DDAH1, NOS1, MECP2, GAD1, TAT, ALDH5A1, PRODH, CAD, MTHFS, NOXRED1, HAL, PYCR1, GGT1, GFPT2, PYCR2, ATCAY
